Gene lists read by software from the paper's tables and supplementary files (Rummagene). Names were converted to human gene symbols, whatever the organism studied; row order is not kept.

Genes (6): ANXA1, GZMK, IL32, ITGA4, KLRG1, ZNF683
Column: v1.xml-Table_1-Exposure

Paper: PMC13718405
